Paper: PMC8634718
Gene lists read by software from the paper's tables and supplementary files (Rummagene). Names were converted to human gene symbols, whatever the organism studied; row order is not kept.

Column: fphar-12-734670.nxml--Gene_name
Caption: amplification curves and the calculation method based on 2−∆∆CT. Primer sequences were reflected in **Table 2**  RT-qPCR primer sequencesOccludinZO-1JAMCYP7A1CYP8B1CYP27A1SR-B1LDL-RHMGCRABCA1BSEPNTCPMRP2MRP4OATP-1FXRSHPPPAR-αSREBP-1cLRH-1FGFR4NPC1L1GAPDH
Genes (16): SLCO1A2 TJP1 NR1H4 ABCC4 F11R CYP8B1 CYP27A1 CYP7A1 SLC10A1 GAPDH NPC1L1 FGFR4 HMGCR ABCA1 ABCB11 NR0B2
